Paper: PMC10120121
Source: Rummagene, which extracts columns of genes from supplementary tables. Genes are given as human symbols even where the study used another organism, and not in the table's order.

Column: 12967_2023_Article_4107.nxml--Overlap_with_original_GWAS_IBS
Caption: for IBS increased from six in the original GWAS to 42 independent SNPs in **3**  Results for the 42 independent lead SNPs identified in the MTAG-IBS analysisRERELRP8RFWD2RP11-309H21.2CRB1LINC01122AC009313.1ERBB4SETD5CADM2RP11-102M11.2MMRN1KIAA1109RP11-404K5.3TMEM161BCTC-340A15.2CTB-7E3.1HIST1H3JMICBMSH5:MSH5-SAPCD1ASCC3PCLOAC073071.1CNTNAP2LINC00535ELAVL2FAM120AsnoZ13_snr52SORCS3RP11-629G13.1B3GALTLCTAGE16PLRFN5FCF1GNPATPCELF4ZNF396TCF4DCCAC007796.1RPL13P2EP300
Genes (26): CNTNAP2, RERE, DCC, PCLO, COP1, MMRN1, CADM2, CRB1, BLTP1, TMEM161B, SETD5, FCF1, FAM120A, H3C12, ZNF396, LRFN5, SORCS3, B3GLCT, ELAVL2, ERBB4, MICB, LRP8, CELF4, EP300, ASCC3, TCF4

Column: 12967_2023_4107_MOESM3_ESM.xlsx-Table_S6-Unnamed_4
Caption: phenotypes and psychiatric disorders (PGC: 7 phenotypes) available in the MR-Base database (Additional file **3**)  Additional file 3: Table S1. a Univariate and bivariate MiXeR output for IBS vs. neuroticism. Table S2. Results from association analyses of lead and secondary lead variants conditioned on the lead variant using COJO. For locus with more than two secondary variants, we further check independency of the secondary variants among each other. P-value of the secondary variants in MTAG-IBS and P-value after conditional analysis using COJO are given. The last column in the right indicates whether the secondary variant was considered as an independent signal. Table S3. Results in the original GWAS on IBS of the lead SNPs from MTAG-IBS. Table S4. Credible variants for each of the 37 independent loci or IBS identified in the cross-trait analysis using MTAG. Variants included herein were identified by all three fine-mapping methods (PAINTOR, CAVIARBF and FINEMAP). The prosterior probability of the variant being causal estimated by PAINTOR, CAVIARBF and FINEMAP is indicated in the last three columns. Chromosome (CHR), base position (BP), and SNP of the index variants. Effect alle (A1) and non-effect allele (A2) with respect to the beta (BETA). The standard error of the beta (SE) and the association P-value. Table S5. Functional annotation of the credible variants for each of the 42 lead variants identified in the cross-trait analysis of IBS using MTAG. Chromosome (CHR), SNP of the index variants, base position (BP), combined Annotation Dependent Depletion score (CADD), RegulomeDB score (RDB) and chromatin state (minChrState) are indicated. Table S6. GWAS Catalog results for MTAG-IBS credible set variants associated with other traits in previous GWAS. Table S7. Variants in credible sets mapped to genes associated with eQTLs. Table S8. Genes mapped to sets of crediable variants in FUMA. Table S9. Enrichment of genes mapped to variants in credible sets. Table S10. Results of the gene-based asociation analysis on MTAG-IBS using MAGMA. Only gene-wide signficant genes are shown. The p-value for gene-wide significance after Bonferroni correction was 0.05/18,135=2.757x10-6. Table S11. Results of the gene-set analysis on MTAG-IBS using MAGMA. Table S12. Enrichment analysis on druggable genes for MTAG-IBS genes using data from PharmaKG.Categories according to the Anatomical Therapeutic Chemical (ATC) classification system are provided. Table S13. Results of the partitioned heritability analysis using LDSC. Table S14. Genetic correlations between MTAG-IBS and 28 phenotypes inlcuding digestive, immnological and psychiatric disorders from MR-Base. Table S15. a CAUSE model comparison
Genes (44): ERBB4, NCAM1, TLR4, ZC2HC1C, H2BC13, CELF4, LRP8, TSHZ3, LRFN5, CADM2, RERE, YLPM1, MAT2B, MCHR1, STAG1, DPP4, ELAVL2, SLC44A4, TNXB, PCLO, LTBP2, FAM120A, TCF4, TANK, PHF2, SLC35G2, XPNPEP3, MICB, DENND1B, CD40, NEK9, DCC, L3MBTL2, PLTP, ASCC3, MEF2C, ZKSCAN3, NCOA5, BLTP1, PROX2, PPP2R3A, HLA-B, CRB1, C1orf53

Column: 12967_2023_4107_MOESM3_ESM.xlsx-Table_S7-Unnamed_3
Genes (139): ZNF391, XPNPEP3, BTN2A2, ENTPD5, AGPAT1, MICA, CYP2D6, C4B, H4C11, RBM12B, HLA-DRB1, HLA-DQB1, RNF5, BRINP2, AREL1, BTN3A3, ASCC3, HLA-DMA, HLA-DRB5, AIF1, B3GLCT, ZKSCAN3, IER3, DXO, H2BC15, MICB, TCF19, ZSCAN30, BTN2A1, ATF6B, BTN3A2, GSTO2, TRIM27, ZBTB12, PRRT1, PGBD1, H2BC13, FLOT1, HLA-DQA2, SNCA, ZKSCAN4, POU5F1, TADA3, USPL1, SLC35G2, ZNF165, LY6G6F, CZIB, SRGAP3, WBP2NL, ZSCAN31, ZNF396, NEK9, PRSS16, BTN3A1, ZNF317, MSH5, HLA-DQA1, EP300, DENND1B, MUC21, MPIG6B, SKIC2, NAGA, BRD2, BTNL2, ZSCAN9, VARS2, RANGAP1, MUC22, CLIC1, ATP6V1G2, L3MBTL2, RPUSD3, TANK, ZC2HC1C, MEI1, ZKSCAN8, CSNK2B, ST13, CYP21A2, SLC25A17, HLA-C, POLR3H, PGF, ACYP1, CD40, ZSCAN23, TAP2, SLC71A2, PSORS1C2, LY6G6D, BAG6, DDAH2, GPANK1, HLA-E, IL20RB, NOTCH4, DCC, RPS6KL1, TUBB, CHADL, DDX39B, H2BC12, HLA-B, PPP1R18, SLC12A5, TLR4, EIF2B2, DLST, LY6G5B, MCHR1, FAM120AOS, ZSCAN16, DESI1, CCHCR1, COP1, ZC3H7B, TMEM161B, APOM, PDP1, POM121L2, HLA-DQB2, PCCB, MLH3, CSDC2, LY6G5C, FAM120A, C4A, PSORS1C1, LRFN5, LRP8, RERE, EHMT2, SLC45A1, THUMPD3, ZNF24, TRIM26, LY6G6C

Column: 12967_2023_4107_MOESM3_ESM.xlsx-Table_S7-Unnamed_12
Genes (143): BRINP2, BRD2, PGF, IL20RB, TRIM27, ZKSCAN3, CZIB, HLA-DQB1, AREL1, BTN3A2, RPUSD3, TAP2, MSH5, IER3, BAG6, ST13, VARS2, SLC45A1, FLOT1, SNCA, EHMT2, PGBD1, WBP2NL, TRIM26, CSNK2B, ZNF396, HLA-DMA, H2BC15, BTN3A3, HLA-DQB2, RERE, FAM120AOS, PPP1R18, LRP8, ZSCAN30, ZNF165, CHADL, DXO, DENND1B, ZNF24, NOTCH4, POLR3H, B3GLCT, ZSCAN16, ATF6B, LY6G5C, ZC3H7B, DESI1, SLC71A2, HLA-DRB5, SLC25A17, BTNL2, PDP1, RBM12B, ACYP1, CYP21A2, EP300, CD40, ZSCAN23, HLA-DRB1, HLA-E, GPANK1, MICA, ENTPD5, POM121L2, C4A, ZNF317, NAGA, LRFN5, COP1, LY6G6F, HLA-C, POU5F1, SLC12A5, MICB, HLA-B, BTN3A1, RNF5, ZC2HC1C, PSORS1C1, H2AC15, HLA-DQA2, RANGAP1, DDX39B, DDAH2, SKIC2, SLC35G2, H2BC13, H4C13, L3MBTL2, CYP2D6, TANK, MUC22, TLR4, PRRT1, APOM, EIF2B2, FAM120A, CLIC1, C4B, ZSCAN9, TUBB, LY6G6D, MCHR1, GSTO2, PSORS1C2, HLA-DQA1, TMEM161B, H2AC4, BTN2A1, ZKSCAN4, DCC, LY6G5B, RPS6KL1, CCHCR1, LY6G6C, SRGAP3, THUMPD3, H4C11, H2BC12, NEK9, CSDC2, ATP6V1G2, H3C10, ZKSCAN8, TADA3, TCF19, MEI1, MPIG6B, ZNF391, AGPAT1, DLST, PCCB, MUC21, ZSCAN31, ZBTB12, XPNPEP3, ASCC3, PRSS16, AIF1, MLH3, USPL1, BTN2A2

Column: 12967_2023_4107_MOESM3_ESM.xlsx-Table_S8-Table_S8_Genes_mapped_to_sets_of_crediable_variants_in_FUMA
Genes (247): PPP1R18, POM121L2, LSM2, RBX1, BAG6, HLA-DQA1, AREL1, FAM120A, OR2B6, VRTN, HLA-B, LY6G6C, CARD19, CLIC1, SNCA, TTLL3, L3MBTL2, FCF1, GPANK1, ZC2HC1C, ZNF317, TANK, DXO, MAGOH, H2AC11, ELMO2, EP300, RERE, SPATA25, BTN3A3, C4B, HLA-E, PDP1, ELP2, BRK1, VHL, IL20RB, WHR1, ENTPD5, CRB1, ZSCAN31, H2AC7, ATP6V1G2, VARS2, NEURL2, PCLO, H4C3, H4C11, PGBD1, HLA-DQA2, MUC21, BRINP2, PHF5A, CSNK2B, NCR3, SLC44A4, SLC35G2, IER3, HSPA1L, PROX2, MICB, TRIM27, CIBAR1, CELF4, CPNE9, THUMPD3, MLH3, PRRT1, H4C8, H2BC11, NRDC, ACYP1, NFKBIL1, ZNF184, ERBB4, PHF2, HLA-DRB5, POU5F1, TAP2, LHX9, NCAM1, CZIB, LY6G5B, AIF1, LRFN5, ACO2, ATAT1, CAMK1, MAPRE2, SORCS3, MSH5, PRSS16, POLR3H, ISCA2, DLST, PGF, H2BC12, ZC3H7B, APOM, CETN3, ASCC3, PPT2, HLA-DRB1, HSPA1A, BTNL2, ATF6B, PRRC2A, PSORS1C2, H1-6, ZBTB12, UBE2C, TLR4, STAG1, TCF4, SLC25A17, SKIC2, PCCB, PSORS1C1, WBP2NL, LHFPL4, RPS6KL1, COP1, B3GLCT, TNF, DCC, LY6G6D, HLA-C, H2BC13, ZNF24, RNF5, LTB, LY6G6F-LY6G6D, BTN3A2, LY6G5C, SRGAP3, TADA3, NEU1, FOS, IL21, DESI1, ZKSCAN8, LST1, C18orf21, TMEM161B, HLA-DMA, PSEN1, H2BC15, ZSCAN16, PCIF1, EHMT2, SLC45A1, GSTO2, ST13, DDX39B, MBLAC2, MSL2, MCHR1, LRP8, FANCD2, CHADL, ZKSCAN4, NCOA5, TRPC3, EIF2B2, CD40, HLA-DQB2, TRIM26, ABHD16A, H3C4, TUBB, SGSM3, CYP21A2, H3C12, FLOT1, ARPC4, NPC2, TMED10, BTN3A1, NKAPL, BRPF1, BCL11A, ELAVL2, H2AC13, ZSCAN23, NEK9, CCHCR1, HLA-DQB1, NELFE, ZNF165, HSPA1B, CYP2D6, RPUSD3, ZNF391, FAM120AOS, MUC22, ZNF322, BTN2A1, ZSCAN9, TNXB, H1-5, ZSCAN30, AGPAT1, SETD5, LY6G6F, CCSER1, H1-3, CFB, ARPC4-TTLL3, H1-2, ZSWIM1, BRD2, SLC12A5, DDAH2, RANGAP1, ABCD4, CSDC2, CNTNAP2, DENND1B, USPL1, ZNF397, ZNF484, BTN2A2, CADM2, SLC71A2, TCF19, C6orf47, MTMR14, C2, XPNPEP3, SLC39A6, MEI1, NOTCH4, RBM12B, MPIG6B, MMRN1, BLTP1, LTA, NAGA, ZNF396, MICA, EGFL8, XRCC6, YLPM1, C4A, FANCD2OS, CTSA, ZKSCAN3

Column: 12967_2023_4107_MOESM3_ESM.xlsx-Table_S8-Unnamed_1
Genes (272): DDAH2, ZSCAN30, ZSCAN9, TTLL3, SETD5, SGSM3, RANGAP1, SORCS3, EHMT2, BRK1, BCL11A, BRINP2, IL21, H4C7, PCCB, NCOA5, POU5F1, C4B, H2AC7, H4C2, ACYP1, LY6G5C, H3C10, H4C13, PDP1, MMRN1, ELP2, PPP1R18, H2BC13, PRSS16, NCR3, ARPC4, BLTP1, MUC21, SKIC2, NAGA, LTB, TUBB, LST1, SNCA, TRIM27, AIF1, FAM120AOS, CARD19, ZNF317, MUC22, H1-3, H2BC11, H4C9, HLA-DRB5, PRRC2A, H2BC12, HSPA1B, TNXB, H4C8, PCLO, NELFE, SLC12A5, MEI1, NPC2, ZNF24, CSNK2B, TCF4, LRP8, MPIG6B, DDX39B, SLC45A1, HLA-DQB2, PHF2, H2BC17, ZNF184, HLA-DQA1, PSORS1C1, TAP2, TNF, MBLAC2, MAPRE2, NOTCH4, H3C7, IL20RB, H4C12, ASCC3, H4C6, ZNF391, CCHCR1, HLA-DRB1, ST13, H2AC13, ZSCAN23, H1-2, FAM120A, VHL, LY6G6C, H2AC4, RPS6KL1, ABCD4, BTN3A3, NFKBIL1, PCIF1, H2AC17, ZNF396, H2AC8, MAGOH, SLC44A4, DENND1B, MCHR1, APOM, PSEN1, CZIB, H2BC15, BTN3A1, SLC25A17, HLA-DQA2, NEK9, DXO, HLA-DMA, H2BC9, SLC39A6, ATAT1, ABHD16A, ZNF165, H4C5, CAMK1, BAG6, L3MBTL2, THUMPD3, EP300, IER3, HSPA1L, H3C12, C6orf47, ZSCAN31, CIBAR1, ZC3H7B, VARS2, ZKSCAN8, PPT2, CCSER1, EIF2B2, NEURL2, UBE2C, ZSWIM1, POLR3H, CETN3, ZSCAN16, RNF5, TANK, H3C6, CLIC1, WBP2NL, LHFPL4, ZKSCAN3, ARPC4-TTLL3, BRD2, ELAVL2, LY6G6F, NRDC, BTN3A2, FANCD2OS, OR2B6, ATF6B, BTN2A2, H4C4, LRFN5, RERE, CSDC2, TRPC3, H2AC16, H2AC15, PRRT1, ELMO2, NKAPL, XRCC6, MICA, SLC71A2, C18orf21, CELF4, H4C11, CPNE9, CYP21A2, CYP2D6, H3C11, CD40, FLOT1, H2AC11, ISCA2, CRB1, HSPA1A, HLA-E, LHX9, HLA-C, TADA3, ENTPD5, B3GLCT, TMEM161B, PHF5A, H2AC12, HLA-DQB1, ZKSCAN4, ZNF322, WHR1, C2, RBX1, CNTNAP2, H3C2, MTMR14, CHADL, H4C1, AGPAT1, MSH5, ZNF484, C4A, COP1, CFB, TRIM26, ATP6V1G2, LY6G6D, H3C1, TCF19, TLR4, PGBD1, H3C8, DLST, FOS, AREL1, MLH3, YLPM1, ACO2, RBM12B, BRPF1, NEU1, GSTO2, RPUSD3, HLA-B, BTN2A1, PROX2, H4C3, FANCD2, SLC35G2, ZBTB12, XPNPEP3, USPL1, LY6G5B, FCF1, SRGAP3, H1-5, GPANK1, ZNF397, VRTN, BTNL2, LSM2, H3C4, LTA, POM121L2, EGFL8, DCC, PSORS1C2, CADM2, H2AC14, MICB, CTSA, TMED10, STAG1, ZC2HC1C, SPATA25, DESI1, H2BC14, MSL2, ERBB4, PGF, H1-6, NCAM1

Column: 12967_2023_4107_MOESM3_ESM.xlsx-Table_S10-Unnamed_9
Genes (76): RBFOX1, DLST, MICB, ZC3H7B, LRP8, STK17A, B3GLCT, NCAM1, NRG1, TAOK3, ERI3, HLA-B, COA1, TOB2, H3C12, CELF4, DMAP1, BLVRA, TRMT61A, YLPM1, PAX6, GRM8, CD40, FAM120A, TMEM161B, BTN2A1, ZSCAN12, TEF, HLA-DQB1, EHMT2, BTN3A2, EP300, DRD2, ASCC3, TCF4, ZKSCAN8, ZNF165, RERE, SUDS3, FOXP2, MAGOH, ATF6B, PCLO, PDZRN4, H1-5, ZSCAN9, ANKK1, TMEM106B, LSAMP, H2AC16, CADM2, H2BC13, ZDHHC21, TTC12, DOCK9, PROX2, SGIP1, PGBD1, XKR6, RANGAP1, LRFN5, ZKSCAN4, TNXB, C6orf15, SLC44A4, ZSCAN31, LST1, SORCS3, H2BC15, HSPA1L, DCC, STAG1, ACO2, PHF2, COP1, ERBB4
